Gene lists read by software from the paper's tables and supplementary files (Rummagene). Names were converted to human gene symbols, whatever the organism studied; row order is not kept.

Genes (13): PPARG, PLEKHG5, CRP, KCNQ1, ELAVL4, GGNBP2, RPS10-NUDT3, EIF2AK4, OSBPL10, HIVEP1, MACROD1, ALK, AGT
Column: nutrients-10-00266.nxml--Gene_Name
Caption: sets (Figure S1). The minor allele frequencies ranged from 0.01 to 0.49 (Figure S2). **Table 3**  Top ten SNPs identified by the generalized linear model (GLM; sorted by p-value). The SNPs identified from “ΔC × SNP” in model (1), from “ΔF × SNP” in model (1), from “ΔTC × SNP” in model (2), and from “SNP” in model (3) were used to determine polygenic effectiveness for changes in carbohydrate intake (CE), fat intake (FE), total calorie intake (TE), and exercise status (EE), respectively. For polymorphisms in linkage disequilibrium (LD), only SNPs with the smallest p-values were selected to represent each group; this procedure was performed for each category. The coefficient estimates and p-values were obtained from a single SNP analysis using GLMPPARGRPS10-NUDT3ALKintergenicOSBPL10KCNQ1AGTPLEKHG5GGNBP2EIF2AK4LINC00340ELAVL4HIVEP1CRPMACROD1

Paper: PMC5872684
